Source: Rummagene, which extracts columns of genes from supplementary tables. Genes are given as human symbols even where the study used another organism, and not in the table's order.

Genes (115): ACRV1, ADAMTS1, ADGRB3, ADGRD1, ADGRG2, ADIPOQ, ARAF, ARHGAP1, ARHGAP45, ARHGEF1, ART3, BABAM1, BAG4, BCR, BMPER, BRDT, CALCA, CASP10, CCL24, CDH15, CEACAM6, CHCHD6, COL4A4, CX3CL1, DENR, DLK1, DNAJC6, DYNLT1, EDDM3B, EIF4E, EP300, ERBB3, FGD3, FGF16, FKBPL, FLI1, FOLR3, FOXJ3, FSHB, GADD45GIP1, GLA, GORASP2, GUK1, GUSB, HHEX, HS6ST2, ICA1, IDI2, IFIT3, IFNGR2, IGFBP6, IGFBP7, IL31, IL32, INPPL1, INSL3, IPCEF1, IST1, KIAA1549L, KLK3, KLKB1, KRT5, LAT, LATS1, LBP, LDLRAP1, MMP3, MTHFD2, MZB1, NAA80, NAGA, NDUFA5, NFKB1, NPL, NPTN, NUMB, PACS2, PCBP2, PDE5A, PDLIM5, PGF, PHACTR2, PI3, PIBF1, PLCB2, PLEKHO1, PMM2, PNMA1, PPP2R5A, PRAP1, PRKRA, PROK1, PTGES2, RANBP2, RAPGEF2, REN, RGCC, RNF5, SCPEP1, SEC31A, SERPINF1, SH3BGRL2, SHBG, SHPK, SLA2, SMAD1, SMAD2, SMAD3, SPESP1, SPINT3, SPRY2, SPTBN2, SSBP1, SSC4D, ZNRD2
Column: 41398_2026_4276_MOESM14_ESM.xlsx-2017_SI_Proteomic-Feature

Genes (1278): A1BG, ACAA1, ACE, ACE2, ACP5, ACRBP, ACRV1, ACTN2, ACVRL1, ACY1, ADAM12, ADAM15, ADAM23, ADAM8, ADAMTS1, ADAMTS13, ADAMTS16, ADAMTS8, ADAMTSL2, ADAMTSL5, ADD1, ADGRB3, ADGRD1, ADGRF5, ADGRG2, ADH1B, ADH4, ADIPOQ, AFM, AFP, AGBL2, AGER, AGRP, AGT, AGXT, AHNAK, AHNAK2, AIF1, AIFM1, AKR1B10, AKR1C4, AKR7L, AKT3, ALCAM, ALDH2, ALDH3A1, ALMS1, ALPI, AMBP, AMDHD2, AMIGO2, AMPD3, ANGPTL1, ANGPTL3, ANGPTL4, ANGPTL7, ANK2, ANXA10, AOC3, APBB1IP, APCS, APEX1, APLP1, APOA1, APOA2, APOA4, APOBR, APOC1, APOE, APOF, APOM, ARAF, ARF6, ARG2, ARHGAP1, ARHGAP45, ARHGAP5, ARHGEF1, ARHGEF10, ARHGEF12, ARHGEF5, ARNT, ARSA, ART3, ARTN, ASAH1, ASGR1, ASPN, ASPSCR1, ASRGL1, ASS1, ATF4, ATG16L1, ATP6AP2, ATP6V1D, ATP6V1G1, ATP6V1G2, ATRAID, ATRN, ATXN2L, AXIN1, AXL, AZU1, B3GAT3, B4GALT1, B4GAT1, BAIAP2, BAMBI, BANK1, BCAN, BCAT2, BCHE, BCL2, BCL2L15, BCL7B, BCR, BECN1, BGLAP, BGN, BIRC2, BMP10, BMP4, BMP6, BMPER, BRAP, BRK1, BRME1, BSG, BST1, BTN1A1, BTN2A1, C19orf12, C1GALT1C1, C1QA, C1QL2, C1QTNF5, C1orf116, C2, C3, C4BPB, C8B, C9, CA14, CA4, CA5A, CACNA1C, CACNA1H, CACNB3, CALB1, CALB2, CALCA, CALCOCO1, CALCOCO2, CALY, CAMKK1, CAPN3, CASP1, CASP2, CASP7, CBLN4, CBS, CBX2, CCDC28A, CCER2, CCL14, CCL16, CCL17, CCL18, CCL19, CCL2, CCL21, CCL23, CCL24, CCL27, CCL7, CCN1, CCN5, CCS, CCT5, CD101, CD109, CD14, CD160, CD164L2, CD177, CD200R1, CD209, CD244, CD248, CD27, CD274, CD28, CD300A, CD300C, CD300E, CD300LF, CD300LG, CD34, CD38, CD3D, CD3E, CD4, CD40, CD46, CD48, CD6, CD72, CD79B, CD80, CD82, CD84, CDAN1, CDC27, CDCP1, CDH1, CDH15, CDH22, CDH23, CDH4, CDH5, CDH6, CDHR2, CDKL5, CDNF, CEACAM1, CEACAM16, CEACAM18, CEACAM19, CEACAM20, CEACAM21, CEACAM3, CEACAM6, CEBPA, CEBPB, CELSR2, CEND1, CENPF, CEP20, CEP43, CEP85, CERT1, CETN3, CFC1, CFD, CFHR2, CFHR5, CFI, CGA, CHAD, CHCHD10, CHCHD6, CHI3L1, CHIT1, CHLSN, CHM, CHRDL1, CHRM1, CILP, CIMIP4, CIT, CKB, CLEC11A, CLEC12A, CLEC1A, CLEC2L, CLEC3B, CLEC4A, CLEC4C, CLEC4M, CLINT1, CLNS1A, CLPP, CLSTN3, CLTA, CNGB3, CNPY2, CNTN1, CNTN4, CNTNAP4, COCH, COL1A1, COL24A1, COL2A1, COL4A1, COMMD9, COX5B, COX6B1, CPA2, CPAP, CPM, CPOX, CPPED1, CPTP, CPVL, CPXM2, CR1, CR2, CREBZF, CRHBP, CRISP2, CRLF1, CRNN, CRTAC1, CRTAP, CRX, CRYGD, CSDE1, CSF2, CSF2RA, CSNK2A1, CSPG5, CSRP3, CST5, CSTB, CTBS, CTLA4, CTRB1, CTRL, CTSD, CTSF, CTSH, CUZD1, CWC15, CX3CL1, CXCL14, CXCL17, CXCL3, CXCL5, CXCL8, DAND5, DAPK2, DCDC2C, DCLRE1C, DCN, DCTN2, DDA1, DDAH1, DDI2, DDT, DDX1, DDX4, DEFB118, DIPK1C, DKK4, DLG4, DLK1, DMP1, DNAJA2, DNAJA4, DNAJB1, DNAJC6, DNPEP, DOCK9, DPP10, DPP6, DPP7, DRAXIN, DRC8, DRG2, DSG2, DTNB, DTX2, DUSP3, DYNC1H1, DYNLT3, ECE1, ECHDC3, ECHS1, ECM1, ECSCR, EDA2R, EDDM3B, EDEM2, EDF1, EDN1, EEF1D, EFEMP1, EFHD1, EFNA1, EFNA4, EGFL7, EGFLAM, EHBP1, EHD3, EIF2S2, EIF4B, EIF4G1, EIF5, EIF5A, ELAC1, ELN, ENG, ENO3, ENOPH1, ENPP2, ENPP5, ENPP6, ENPP7, ENTPD2, ENTPD5, EPB41L5, EPCAM, EPHA1, EPHB6, EPPK1, ERBB2, ERBB3, EREG, ERI1, ERP44, ERVV-1, ESM1, ESPL1, EVI5, EVPL, EXTL1, EZR, F10, F7, F9, FABP3, FABP4, FABP5, FAM171A2, FAM171B, FAM20A, FAM3B, FAP, FAS, FBN2, FCER1A, FCER2, FCGR3B, FCN2, FCRL2, FCRL3, FCRL5, FCRLB, FEN1, FES, FGA, FGF16, FGF2, FGF21, FGF23, FGF3, FGFBP1, FGFR2, FHIP2A, FKBP5, FKBPL, FLI1, FLRT2, FLT4, FN1, FNTA, FOLR1, FOLR2, FOLR3, FOSB, FOXO1, FSHB, FTCD, FUCA1, FUOM, FURIN, FUT1, FXN, FYB1, FZD10, GABARAPL1, GABRA4, GADD45B, GADD45GIP1, GALNT2, GALNT7, GAPDH, GART, GAS2, GAS6, GASK1A, GAST, GATA3, GATD3, GBA1, GBP1, GBP2, GBP4, GCC1, GCG, GFER, GFOD2, GFRA1, GFRA2, GFRA3, GGT1, GH1, GH2, GHRL, GID8, GIP, GIPC2, GIPR, GIT1, GJA8, GLA, GLB1, GLRX, GLYR1, GNE, GNGT1, GOLGA3, GOPC, GORASP2, GOT1, GP2, GPA33, GPD1, GPHA2, GPI, GPR101, GPR158, GPR37, GRIK2, GRK5, GRN, GRP, GRPEL1, GSTA1, GSTA3, GSTT2B, GTF2IRD1, GUCA2A, GUK1, GUSB, HADH, HAO1, HARS1, HAVCR2, HDAC9, HDGF, HEBP1, HEPACAM2, HEPH, HIF1A, HLA-DRA, HMCN2, HMMR, HMOX1, HNMT, HPGDS, HRAS, HS1BP3, HS3ST3B1, HS6ST2, HSBP1, HSD11B1, HSPA2, HSPB6, HTR1A, HTR1B, HTRA2, HYOU1, ICA1, ICAM2, ICAM4, IDI2, IDS, IDUA, IFI30, IFIT1, IFNG, IFNGR1, IFNL1, IFNLR1, IGDCC4, IGF2BP3, IGFBP1, IGFBP2, IGFBP6, IGFBP7, IGFBPL1, IGHMBP2, IGSF21, IGSF9, IL12RB2, IL13, IL13RA1, IL13RA2, IL17A, IL17RB, IL18, IL18RAP, IL19, IL1R1, IL1R2, IL20, IL20RA, IL20RB, IL22, IL22RA1, IL24, IL25, IL3, IL31, IL32, IL33, IL33R, IL3RA, IL5, IMMT, IMPG1, INPP5J, INPPL1, INSL3, INSL4, INSL5, INSR, IQGAP2, IRAK1, ITGA11, ITGA6, ITGAL, ITGAM, ITGAV, ITGB2, ITGB5, ITGB7, ITGBL1, ITIH1, ITIH3, ITIH4, ITPRIP, JAM2, JCHAIN, JMJD1C, KAZN, KCNH2, KCNIP4, KDM3A, KEL, KHK, KIAA0319, KIAA1549L, KIF1C, KIFBP, KIR2DL2, KIR2DL3, KIR2DS4, KIR3DL2, KIRREL2, KIT, KLHL41, KLK14, KLK15, KLK3, KLK4, KLK6, KLK7, KLK8, KLKB1, KLRB1, KLRF1, KRT17, KRT18, KRT19, KRT5, KRT8, KYNU, L1CAM, LAG3, LAIR2, LAMA1, LAMP1, LAMP2, LAMTOR5, LAT, LAT2, LATS1, LAYN, LBP, LCN15, LCN2, LCP1, LDLRAP1, LELP1, LEO1, LEP, LGALS3, LGMN, LHB, LIF, LIFR, LILRA2, LILRA3, LILRA6, LILRB1, LILRB2, LMOD1, LPA, LPCAT2, LPL, LPP, LRFN2, LRG1, LRIG1, LRIG3, LRP1, LRP2, LRP2BP, LRRC37A2, LRRC59, LRRFIP1, LRRN1, LRTM1, LSM1, LSP1, LTA4H, LTB, LTBP2, LTBP3, LY75, LY9, LY96, LYPD1, LYPD3, LYPD8, MAEA, MAG, MAGEA3, MAMDC2, MAMDC4, MAN1A2, MAN2B2, MAP1LC3A, MAP4K5, MAPRE3, MASP1, MATN2, MATN3, MAX, MB, MBL2, MCAM, MCEE, MCEMP1, MDH1, MED18, MED21, MEGF11, MEGF9, MELTF, MEP1A, MEP1B, MEPE, MERTK, MET, MFAP4, MFAP5, MFGE8, MME, MMP10, MMP13, MMP15, MMP3, MMP7, MMP8, MMP9, MN1, MNDA, MOCS2, MOG, MORC3, MORF4L2, MORN4, MPO, MRPL46, MRPL52, MST1, MSTN, MTDH, MTHFD2, MTHFSD, MTPN, MUC13, MUC2, MUCL3, MVK, MYBPC1, MYBPC2, MYH7B, MYL1, MYL11, MYL3, MYO6, MYOC, MYOM2, MYOM3, MZB1, NAA80, NACC1, NADK, NAGK, NAGPA, NAMPT, NAPRT, NARS1, NBN, NCAM1, NCAN, NCF2, NDRG1, NDST1, NDUFA5, NDUFS6, NEDD9, NEK7, NELL1, NELL2, NENF, NEXN, NFASC, NFAT5, NFATC1, NFATC3, NFKB1, NFU1, NFYA, NGRN, NHERF2, NHLRC3, NID1, NINJ1, NIT2, NMNAT1, NOMO1, NOS1, NOS3, NOTCH1, NOTCH2, NOTCH3, NPHS2, NPL, NPPC, NPTN, NPTX1, NPTX2, NPTXR, NRCAM, NRN1, NRP1, NRP2, NUMB, NXPH1, NXPH3, OBP2B, OFD1, OGT, OLR1, OMD, OMG, OPHN1, OPLAH, OPTC, OSCAR, OSMR, OTOA, OXT, P4HB, PACS2, PAEP, PAFAH1B3, PAFAH2, PAK4, PALM, PARD3, PAXX, PBXIP1, PCBP2, PCDH1, PCNA, PCSK7, PDCD1LG2, PDCD5, PDE5A, PDGFRA, PDIA4, PDIA5, PDLIM5, PDP1, PDZK1, PER3, PFDN4, PGA4, PGD, PGF, PGLYRP4, PGR, PI3, PIBF1, PINLYP, PITHD1, PKN3, PLA2G10, PLAT, PLEKHO1, PLIN1, PLTP, PLXDC1, PLXDC2, PLXNB2, PM20D1, PMCH, PMM2, PMS1, PMVK, PNLIPRP1, PNLIPRP2, PNMA2, PODXL, POLR2F, PON1, PON2, PON3, PPIE, PPIF, PPL, PPM1F, PPP1R12A, PPP1R14D, PPP1R9B, PPP2R5A, PPY, PRAP1, PRCP, PRDX1, PRDX6, PREB, PRKAB1, PRKAG3, PRKAR1A, PRKAR2A, PRKD2, PRKG1, PRKRA, PRL, PRND, PROCR, PROK1, PROS1, PRR5, PRRT3, PRSS22, PRSS27, PRSS53, PRSS8, PRTFDC1, PRTN3, PRUNE2, PSCA, PSG1, PSIP1, PSMD5, PSPN, PTGES2, PTGR1, PTN, PTPN9, PTPRB, PTPRH, PTPRR, PTPRZ1, PTS, PTX3, PYDC1, PYY, PZP, QDPR, QSOX1, RAB11FIP3, RAB27B, RAB2B, RAB37, RAB39B, RAB3GAP1, RAB44, RABGAP1L, RAC3, RANBP2, RANGAP1, RAP1A, RARRES1, RASGRF1, RBM19, RBM25, RBPMS, RCOR1, RECK, REG3A, RELB, RELT, REN, RGCC, RGMA, RGMB, RILPL2, RNASE3, RNASE4, RNASE6, RNF149, RNF5, ROBO2, ROBO4, ROR1, RPGR, RRM2, RRM2B, RRP15, RTBDN, RTKN2, RTN4IP1, RTN4R, S100A11, SAG, SAP18, SAT1, SAT2, SAXO6, SCAMP3, SCARB2, SCGB1A1, SCGB2A2, SCGB3A1, SCGB3A2, SCLY, SCN2A, SCN4B, SCP2, SCPEP1, SCRG1, SCT, SDC1, SDHB, SDK2, SEC31A, SELL, SELPLG, SEMA3G, SEMA4C, SEPTIN8, SERPINA11, SERPINA4, SERPINA5, SERPINA6, SERPINB5, SERPINC1, SERPIND1, SERPINF1, SERPINF2, SERPINH1, SERPINI2, SESTD1, SEZ6L, SEZ6L2, SF3B4, SFRP1, SFRP4, SH2B3, SH3BGRL2, SH3BP1, SH3GL3, SHBG, SHC1, SHISA5, SIAE, SIGLEC15, SIGLEC6, SIGLEC8, SIGLEC9, SIRPA, SIRT1, SKAP2, SLA2, SLAMF7, SLAMF8, SLC16A1, SLC44A4, SLC51B, SLIRP, SLIT2, SLITRK6, SLMAP, SMAD1, SMAD3, SMAD5, SMARCA2, SMOC2, SMPD1, SMPD3, SMS, SMTN, SNAP23, SNAP29, SNCG, SNX18, SOD3, SORD, SOST, SPAG1, SPARCL1, SPESP1, SPINK2, SPINK8, SPINT3, SPON2, SPP1, SPRING1, SPRR1B, SPRR3, SPRY2, SPTBN2, SPTLC1, SRC, SSC4D, SSH3, ST3GAL1, STAU1, STC2, STEAP4, STK11, STK4, STOML2, STX16, STX6, STXBP3, SULT2A1, SUMF2, SUOX, SUSD1, SUSD5, SV2A, SYAP1, SYTL4, TACC3, TACSTD2, TADA3, TAFA5, TANK, TBC1D17, TBC1D5, TBCB, TBCC, TBL1X, TBR1, TCL1A, TCN1, TCN2, TCP11, TDO2, TDP1, TEF, TEK, TEX101, TFF1, TFF2, TGFB1, TGFBI, TGFBR2, TGM2, TGOLN2, THBD, THBS2, THY1, TIA1, TIGIT, TIMP1, TIMP2, TIMP4, TINAGL1, TIPE2, TJAP1, TLR4, TMCO5A, TMED4, TMED8, TMEM106A, TMPRSS11D, TMPRSS5, TMSB10, TNC, TNF, TNFAIP8, TNFRSF10A, TNFRSF10B, TNFRSF10C, TNFRSF11A, TNFRSF13B, TNFRSF14, TNFRSF17, TNFRSF19, TNFRSF1A, TNFRSF8, TNFRSF9, TNFSF13, TNFSF14, TNFSF8, TNR, TOMM20, TOP1, TOR1AIP1, TP53, TP73, TPD52L2, TPK1, TPP1, TPPP2, TPPP3, TPSD1, TRAF3, TRAF3IP2, TRIAP1, TRIM21, TRIM26, TRIM40, TRIM5, TRPV3, TSC22D1, TSNAX, TSPAN1, TSPAN15, TST, TTN, TUBB3, TXNDC5, TXNDC9, TXNL1, TYMP, TYRO3, UBAC1, UBE2B, UBE2L6, UFD1, UHRF2, ULBP2, UMOD, UNC5D, UNC79, UPB1, UPK3A, USP28, UXS1, VASH1, VCAM1, VCAN, VCPKMT, VEGFB, VEGFD, VIM, VIPR1, VIT, VNN2, VPS4B, VWA5A, VWC2L, WASL, WFDC1, WNT9A, XG, YAP1, YJU2, YOD1, YTHDF3, YY1, ZBP1, ZBTB17, ZFYVE19, ZNRD2, ZP4
Column: 41398_2026_4276_MOESM14_ESM.xlsx-2023_SI_Proteomic-Feature

Genes (967): AAMDC, AARSD1, ABHD14B, ABL1, ABRAXAS2, ACAA1, ACADSB, ACAN, ACE, ACE2, ACOT13, ACP1, ACRBP, ACRV1, ACTA2, ACTN2, ACTN4, ACYP1, ADAM9, ADAMTS1, ADAMTS4, ADAMTS8, ADAMTSL5, ADGRD1, ADGRE2, ADGRF5, ADGRG1, ADIPOQ, ADRA2A, AGRN, AHCY, AIDA, AIF1, AIFM1, AK1, AK2, AKR1C4, AKT1S1, AKT2, AKT3, ALDH1A1, ALMS1, AMOT, ANGPT1, ANGPTL3, ANGPTL4, ANKMY2, ANKRD54, ANXA11, ANXA4, AP1G2, AP2B1, AP3B1, AP3S2, APBB1IP, APEX1, APLP1, APOA2, APOA4, APOC1, APOD, APOL1, APOM, APP, ARAF, ARB2A, ARF6, ARFIP1, ARG2, ARHGAP1, ARHGAP30, ARHGAP45, ARHGEF1, ARHGEF10, ARHGEF12, ARL13B, ARL2BP, ARSA, ARSB, ART3, ASAH1, ASAH2, ASPSCR1, ASRGL1, ATG16L1, ATOX1, ATP5IF1, ATP6AP2, ATP6V1F, ATP6V1G1, ATXN10, ATXN2L, ATXN3, AXIN1, AZI2, B2M, B3GNT7, B4GALT1, BABAM1, BACC1, BACH1, BAG4, BAG6, BANK1, BAX, BCL2L1, BCL2L11, BCL2L15, BCR, BDNF, BECN1, BGN, BIN2, BIRC2, BLMH, BLOC1S3, BMP6, BNIP3L, BPIFB1, BRAP, BRDT, BRK1, BRSK2, BTN1A1, C1QBP, C1QL2, C1QTNF6, C1orf116, C2orf69, CA13, CA14, CA3, CA6, CA9, CACNB3, CACYBP, CADPS, CALCA, CALCOCO1, CALCOCO2, CAMKK1, CANT1, CAPS, CASC3, CASP1, CASP10, CASP2, CASP3, CASP7, CASP8, CASQ2, CBS, CC2D1A, CCAR2, CCDC134, CCDC80, CCL11, CCL13, CCL15, CCL16, CCL17, CCL23, CCL24, CCL25, CCL26, CCL27, CCL28, CCL4, CD14, CD27, CD300C, CD300LG, CD34, CD38, CD5L, CD74, CDCP1, CDH1, CDH15, CDH2, CDH3, CEACAM18, CEACAM3, CELSR2, CEP164, CEP20, CFI, CHCHD10, CHCHD6, CHRDL1, CLEC4A, CLEC7A, CLIC5, CLNS1A, CLSTN2, COCH, COL15A1, COL24A1, COL6A3, COPE, CORO6, CPXM1, CRHBP, CRNN, CRTAC1, CTSF, CTSL, CTSV, CXCL10, DAND5, DCBLD2, DDT, DDX25, DDX53, DEFB116, DENR, DFFA, DGKA, DHODH, DHPS, DHRS4L2, DIABLO, DKK1, DKK4, DLG4, DLK1, DLL1, DNAJA2, DNAJB1, DNAJB14, DNAJB6, DNAJC21, DNAJC6, DNAJC9, DNM1, DNMBP, DNPEP, DNPH1, DOC2B, DOK1, DOK2, DPP7, DPY30, DRC8, DRG2, DSC2, DTD1, DTNB, DTX3, DTYMK, DUOX2, DUSP29, DUT, DXO, DYNC1H1, DYNLT1, DYNLT3, EBAG9, ECHS1, EDA2R, EDDM3B, EDNRB, EEF1D, EFEMP1, EFNB2, EGF, EGFL7, EGLN1, EHBP1, EHD3, EIF1AX, EIF2AK2, EIF2S2, EIF4B, EIF4E, EIF4EBP1, EIF4G1, EIF4G3, ELAC1, ELOA, ELOB, ENAH, ENO1, ENO2, ENO3, ENOPH1, ENPP2, ENPP6, ENSA, EP300, EPCAM, EPHA1, EPHB4, EPPK1, ERBB3, ERBIN, EREG, ERMAP, ERP29, ERP44, ERVV-1, ESAM, ESM1, ESYT2, EVI5, EXTL1, F12, F2R, F7, FABP3, FABP4, FABP9, FADD, FAM13A, FAM3B, FAM3C, FAP, FARSA, FAS, FBN2, FCAMR, FCGR2B, FCRL2, FCRL5, FDX1, FEN1, FETUB, FGD3, FGF16, FGFBP1, FGFBP3, FH, FIS1, FKBP14, FKBP4, FKBP5, FKBPL, FLI1, FLT3, FLT4, FMNL1, FNTA, FOLR2, FOSB, FOXO1, FOXO3, FRZB, FSHB, FUCA1, FUS, FUT8, FXN, FXYD5, FYB1, GADD45GIP1, GALNT10, GALNT2, GAST, GATA3, GATD3, GBP2, GCC1, GCNT1, GDF15, GFER, GGCT, GHR, GHRL, GIGYF2, GIMAP7, GIPC3, GIT1, GLB1, GLOD4, GLP1R, GLRX5, GM2A, GMFG, GMPR, GNE, GNGT1, GNPDA2, GOLGA3, GOPC, GORASP2, GOT1, GP1BB, GP5, GP6, GPA33, GPC1, GPHA2, GPI, GPKOW, GPR37, GRAP2, GRPEL1, GRSF1, GTPBP2, GUSB, GYS1, GZMB, GZMH, HARS1, HBEGF, HCLS1, HDGFL2, HEXIM1, HGF, HGFAC, HGS, HHEX, HIP1R, HLA-DRA, HLA-E, HMGCL, HMGCS1, HNMT, HNRNPK, HNRNPUL1, HPCAL1, HPSE, HRC, HS1BP3, HS6ST2, HSBP1, HSD17B3, HSDL2, HSPA1A, HSPA2, HSPB6, HSPG2, HTR1B, HTRA2, ICA1, ICOSLG, IDI2, IDO1, IFI30, IFIT3, IFNGR2, IFT20, IGBP1, IGDCC4, IGF1R, IGFBP2, IGFBP4, IGFBP6, IGFBP7, IGHMBP2, IGSF21, IKBKG, IL12RB1, IL15, IL15RA, IL17D, IL17RB, IL18, IL19, IL1B, IL2, IL22, IL2RG, IL31, IL33R, IL3RA, IL5RA, IL7, IMMT, IMPACT, INHBB, INPP1, INPP5D, INPPL1, INSL3, INSL4, INSL5, INSR, IPCEF1, IRAK1, IRAK4, IST1, ITGA11, ITGA6, ITGAM, ITGAV, ITGB1, ITGB1BP2, ITGB5, ITGB6, ITGBL1, ITIH4, ITPA, ITPR1, IZUMO1, JAM3, JPT2, KAZN, KCNIP4, KCTD5, KEL, KHK, KIFBP, KIR2DL3, KLHL41, KLK11, KLK3, KLKB1, KLRF1, KRT19, KYAT1, L1CAM, L3HYPDH, LACTB2, LAMA4, LAMP1, LAP3, LARP1, LAT, LAT2, LATS1, LCN2, LDLR, LDLRAP1, LEP, LETM1, LGALS3, LGALS4, LGALS8, LGMN, LMNB1, LMOD1, LPL, LPO, LRP1, LRP2BP, LRRC38, LTO1, LY75, LY96, LYZL2, MCEMP1, MDK, MEGF9, MET, MIA, MMP12, MNAT1, MORC3, MORN4, MRPL28, MSMB, MTUS1, MUCL3, MXRA8, MYBPC2, MYH7B, MYO9B, MYOM1, MYOM2, MYOM3, MZB1, NAA80, NACC1, NAGA, NAGK, NAGPA, NAP1L4, NAPRT, NARS1, NBN, NCAM1, NCK2, NCR1, NCR3LG1, NCS1, NDUFA5, NDUFB7, NDUFS6, NECAP2, NECTIN2, NECTIN4, NEFL, NEK7, NENF, NEO1, NEXN, NFASC, NFATC1, NFATC3, NFE2, NFKB1, NFKBIE, NFU1, NFX1, NGRN, NHERF1, NHERF2, NID1, NIT1, NIT2, NMI, NOP56, NOS1, NPC2, NPDC1, NPHS1, NPL, NPPC, NPTX2, NRGN, NRP1, NRXN3, NSFL1C, NT5C, NT5C3A, NT5E, NTF4, NUB1, NUCB2, NUDC, NUDT16, NUMB, OBP2B, OFD1, OGA, OGFR, OPHN1, OPLAH, OSTN, OTOA, OTUD6B, OTUD7B, OXCT1, P4HB, PACS2, PAEP, PAFAH2, PAGR1, PAK4, PAM, PAPPA, PARD3, PARP1, PBXIP1, PCBP2, PCYT2, PDAP1, PDE5A, PDGFA, PDGFB, PDIA4, PDLIM5, PDLIM7, PDRG1, PDXDC1, PEBP1, PECAM1, PER3, PFKFB2, PGA4, PGD, PGF, PGLYRP1, PGM2, PHACTR2, PHYKPL, PI3, PIBF1, PIK3AP1, PIKFYVE, PILRB, PKD1, PLA2G15, PLA2G4A, PLCB2, PLEKHO1, PLG, PLIN1, PLIN3, PLPBP, PLSCR3, PLXNA4, PLXNB3, PMM2, PMVK, PNLIPRP2, PNMA1, PNMA2, POF1B, POLR2A, POMC, PPBP, PPCDC, PPIB, PPIE, PPIF, PPM1B, PPM1F, PPME1, PPP1CC, PPP1R12A, PPP1R14D, PPP1R2, PPP1R9B, PPP2R5A, PPP3R1, PPY, PRDX3, PRDX5, PRELP, PRG2, PRKAB1, PRKAR1A, PRKAR2A, PRKCQ, PRKG1, PRKRA, PRL, PROC, PROK1, PRR5, PRSS22, PRTFDC1, PSAP, PSG1, PSIP1, PSMD1, PSME1, PSMG3, PSMG4, PSPN, PTGES2, PTGR1, PTPN1, PTPN6, PTPRB, PTPRF, PTPRS, PTRHD1, PYDC1, PZP, QDPR, QPCT, RAB10, RAB11FIP3, RAB27B, RAB2B, RAB33A, RAB37, RAB3GAP1, RAB44, RABEP1, RABGAP1L, RAD23B, RALB, RALY, RANBP1, RAPGEF2, RARRES1, RBFOX3, RBKS, RBM17, RBP1, RBP7, RBPMS, RBPMS2, REEP4, REG1B, RELB, RELT, REN, RETN, RFC4, RGCC, RGMA, RGMB, RGS10, RHOC, RILP, RILPL2, RLN2, RNASE1, RNASE3, RNASET2, RNF4, RNF41, RNF5, ROBO2, RP2, RPE, RRAS, RRM2B, RSPO1, RSPO3, RTN4IP1, RWDD1, S100A11, S100A12, S100A13, S100A14, S100A4, SAFB2, SAMD9L, SATB1, SCAMP3, SCARF2, SCGB1A1, SCGB3A1, SCIN, SCN2B, SCPEP1, SCRG1, SDC1, SDC4, SDCCAG8, SDHB, SEC31A, SELP, SEMA7A, SEPTIN8, SEPTIN9, SERPINA6, SERPINB1, SERPINB6, SERPINB8, SERPINB9, SERPIND1, SERPINE1, SERPINE2, SERPINH1, SERPINI2, SESTD1, SETMAR, SF3B4, SH2B3, SH3BGRL2, SH3BP1, SHISA5, SHMT1, SHPK, SIAE, SIGLEC5, SIGLEC9, SIRPA, SIRPB1, SIRT2, SKAP2, SLA2, SLAMF7, SLC13A1, SLC16A1, SLC27A4, SLC51B, SLMAP, SLURP1, SMAD1, SMAD2, SMAD3, SMC3, SMNDC1, SMOC1, SMOC2, SMPD3, SMS, SMTN, SNAP23, SNAP29, SNCA, SNRPB2, SNX2, SNX5, SNX9, SOD1, SOD2, SORCS2, SOST, SOWAHA, SOX2, SPARC, SPART, SPESP1, SPINK2, SPINT2, SPINT3, SPON2, SPRR3, SPRY2, SPTLC1, SRC, SRP14, SRPK2, SSNA1, ST6GAL1, STAMBP, STAT2, STAT5B, STAU1, STIP1, STK11, STK24, STK4, STX16, STX7, STX8, STXBP1, STXBP3, SUGT1, SULT1A1, SUSD1, SYTL4, TACC3, TACSTD2, TBR1, TDO2, TFF1, TFF2, TFPI, TGFB1, TGFBR2, THBD, THPO, TIA1, TIMP1, TLR2, TMEM106A, TMEM132A, TMPRSS15, TMSB10, TNF, TNFAIP8, TNFRSF10B, TNFRSF11A, TNFRSF12A, TNFRSF14, TNFRSF17, TNFRSF19, TNFRSF1A, TNFRSF4, TNFRSF6B, TNFRSF8, TNFRSF9, TNFSF8, TOMM20, TOP2B, TP53INP1, TPBGL, TPD52L2, TPK1, TPR, TREML2, TST, TYRO3, UBE2L6, UFD1, UMOD, UPK3BL1, VAMP5, VIT, VSIG4, WAS, WFDC2, WNT9A, YTHDF3, ZBP1, ZNRF4, ZP4
Column: 41398_2026_4276_MOESM14_ESM.xlsx-MDD_Proteomic-Feature

Paper: PMC13549977
